Source: Rummagene, which extracts columns of genes from supplementary tables. Genes are given as human symbols even where the study used another organism, and not in the table's order.

Genes (99): P2RX7 RPS4X CXCL8 ARF1 CHRNA3 ASS1 NOS1 NMNAT2 C3AR1 MLKL MADCAM1 ADCY7 G6PD GLO1 KIF5A ITGB2 CAMK4 RPL15 IL2RB GPR83 ACHE NFASC POP1 CCL20 FOXA2 PNMT NCBP1 LCAT GABRB3 RPLP0 CCL19 AHCY IL22RA2 MYB TRPV6 GCH1 RPL7A RPL23 AKR1C2 TRPM2 RXFP2 PIK3R5 RPS2 GNAO1 THRA RASSF5 IL16 PTPRR FBP1 IRF4 RPL4 ENO2 NTRK1 CYP24A1 PTPN7 ST3GAL4 MLLT11 LAMB3 RPS16 MGAT5B RPL13 SQSTM1 TSPO2 BLVRB PTGDS PPT1 SLC1A6 CD3D RAC2 KRT18 DYNC1I1 HSPA1A CHRNB4 C3 CTSL CNTN1 CD1D TNFRSF8 CD3E CNTN2 ENTPD2 PSMC4 RPS5 MT-ND4 HSPA5 RUNX3 PTPRC CDKN2A CD40LG TRPM8 RHOBTB1 GAPDH EEF1A2 MAP4K1 RPL23A ZAP70 TP53I3 TH RPL28
Column: VMS3-7-1867-s003.xlsx-Sheet1-Symbol
Caption: TableS4  Click here for additional data file

Paper: PMC8464290
